Paper: PMC6292215 (part 2 of 2)
Source: Rummagene, which extracts columns of genes from supplementary tables. Genes are given as human symbols even where the study used another organism, and not in the table's order.

Column: NIHMS1510871-supplement-5.xlsx-A5SS_Ex-geneSymbol
Caption: RBM17, U2SURP, or CHERP function on both annotated alternative splicing (AS) (Figure 6A; Tables **S4**)
Genes (175): ABHD11 ACAA1 ADAM15 ADAR AFG2B ALG3 ANAPC15 ANK1 AOC2 ARHGAP22 ARL5A ARL6IP4 ATOSA ATRNL1 AUP1 BANF1 BCL2L11 BCS1L BEND7 BMP4 BPNT1 BRCA1 C18orf21 CASP8AP2 CBFB CCNO CDK5RAP3 CDKN2AIP CENATAC CENPK CES2 CFL2 CHRNA10 CHRNA5 COCH COLGALT2 CREB3L4 CYREN DDX11 DGLUCY DUS4L DUT EDEM2 EIF1AD EIF4B EIF6 FASTK FHIP1B FIGNL1 FLAD1 GEM GMPR2 HCFC1R1 HDAC9 HELLS HEXIM2 HNRNPH3 HYI INTS14 ITPR1 KAT6B KCNK2 KDM2A KYAT1 LARP7 LMLN LPIN3 LPP MADD MEPCE METTL13 METTL23 METTL5 MIA2 MIER1 MIS12 MRPL11 MRPL42 MSTO1 MTCH1 NCOR1 NCOR2 NFATC4 NHLRC3 NKAPD1 NOL3 NTMT1 NUDT12 ODF2 OGFOD3 OS9 OXLD1 OXSM PABPC4 PACRGL PARK7 PCDH8 PCNT PDE4DIP PGAP2 PIGA PIGG PIP4P1 PMEPA1 POLL PPOX PPP4R3A PRC1 PRDX1 PVR QTRT2 RAB23 RAB29 RAD52 RAD9B RBBP5 RBM14 RFC5 RNF170 RNF214 RPA2 RTEL1 RWDD3 SBSN SENP1 SETD6 SETDB1 SGO1 SKIL SLC35G2 SLC38A1 SLC9A6 SMARCC2 SMIM29 SNF8 SPART ST3GAL4 STK25 STRADA STX16 SUV39H2 SYTL3 TAF1C TATDN1 TGIF1 THBS4 TIRAP TMEM126B TMEM138 TMEM218 TRIB2 TRIM23 TRIO TRMT2B TSEN2 TSLIG1 TTI2 TYSND1 UBE2V1 UNKL UPP1 USF1 WDR26 YPEL5 ZBTB48 ZNF155 ZNF180 ZNF229 ZNF514 ZNF559 ZNF641 ZNF688 ZNF689 ZNF74 ZSCAN26

Column: NIHMS1510871-supplement-5.xlsx-A5SS_In-geneSymbol
Caption: RBM17, U2SURP, or CHERP function on both annotated alternative splicing (AS) (Figure 6A; Tables **S4**)
Genes (61): ACSF3 ADSL ANKLE1 APEX1 ARSA ART5 AUP1 BOC CAPS CCDC90B CCNO CREB3L4 CTNND1 CTSL CYRIB DKC1 EIF1AD GPR156 HMGN3 HPS5 MADD MCM8 NCOR2 NEMP1 NME6 NOP56 PAXBP1 PIGG POLL PPCS PPOX PSMC3IP PVR PWWP2B RAB43 RAD54L RALGPS1 RARB RBBP8 RBM10 RCAN3 RUSC1 SLC12A9 SLC25A37 SLC35G2 SNAP91 STX16 TMEM177 TMEM9 TRAPPC5 TRMT2B TSLIG1 VMO1 WDR4 YIPF5 ZBTB48 ZFP90 ZFYVE19 ZNF101 ZNF638 ZNF688

Column: NIHMS1510871-supplement-5.xlsx-A3SS_Ex-geneSymbol
Caption: RBM17, U2SURP, or CHERP function on both annotated alternative splicing (AS) (Figure 6A; Tables **S4**)
Genes (154): ACHE ALAD ALG13 ANKRD54 AP1G2 AP4B1 APH1A APRT ARFIP2 ARHGDIA ARID1A ATXN2L BMAL1 BRD9 BTN2A2 BTN3A1 C2CD5 C8orf58 CACNA1B CAPNS1 CCDC68 CD101 CD164 CDCA3 CELF3 CHTOP CKLF COX15 CSF1 CYP3A5 DBI DCTN3 DEPDC5 DHRS12 DNAI7 DNAJC10 DNAJC4 ECI2 EIF4G1 EML3 ESR2 ETNK2 EYA1 FAM89B FASTKD3 FBXO7 FNBP1L G3BP1 GARIN1B GGA3 GHDC GLB1L GLMP GMPR2 GRK6 HDAC5 HDHD3 HSD11B1L HYAL3 IDH3B ILF3 INCA1 IRAK1 IRF4 KAT8 KCNC4 KLF4 LCOR LGALS9 LIME1 MCM8 MDH1B METTL15 METTL26 MINK1 MSANTD2 MYRF NAT9 NCKIPSD NDUFB9 NHERF2 NKX2-5 NOP16 OGG1 OGT PAAF1 PAQR4 PCID2 PDCD4 PDLIM5 PGBD1 PGBD2 PHPT1 PHYKPL PLAGL1 PLSCR3 POFUT2 POMGNT1 PPDPFL PPFIA2 PPP6R3 PRKCSH PROCA1 PROM2 PRXL2A RAET1G RALGPS1 RANGRF RASAL1 RBFOX2 SCARF2 SETMAR SEZ6L2 SGSM3 SLC13A3 SLC25A29 SLC29A4 SLC35B1 SLC35H1 SLC39A9 SLC7A3 SMARCA4 SMOX SNX1 SPHK2 SRPK3 SRSF10 STXBP2 STYXL1 TAF1C TANC1 TCEAL4 TENT2 THRB TM9SF1 TOB1 TRIQK TRMT10A TRMU TRO URI1 USP19 USP33 USP39 VWA1 YY1AP1 ZDHHC14 ZDHHC16 ZDHHC8 ZNF189 ZNF195 ZNF250 ZNF562 ZNF83

Column: NIHMS1510871-supplement-5.xlsx-A3SS_In-geneSymbol
Caption: RBM17, U2SURP, or CHERP function on both annotated alternative splicing (AS) (Figure 6A; Tables **S4**)
Genes (216): ACSL4 AGTPBP1 ALG9 ALKBH2 ANAPC5 APOO APRT ARHGAP5 ARMC3 ARMC8 ARMCX3 ARTN ATP11A ATP6V0A1 ATXN7L3 B4GALT3 BAHD1 BCLAF1 BRD1 BUB3 C21orf58 C5orf22 CAMSAP2 CAPRIN2 CARMIL1 CCDC138 CCDC51 CCL20 CCNQ CD101 CDC25C CDK12 CDK13 CDV3 CEP70 CEP97 CIB2 CLEC4F CLINT1 COPS3 COX11 CSTPP1 CTC1 CTF1 CTNNB1 CYB561A3 CYP39A1 DACT1 DALRD3 DDIT3 DDX11 DEF8 DENND10 DGKH DHRS12 DHX35 DMTF1 DOCK1 DTNBP1 DYRK1A EIF1AD ELF2 ENY2 EVC EWSR1 EYA1 FAM161A FAM217B FAM24B FAM89B FGD3 FKBP1B FOXM1 FOXP4 FUS GARIN5A GLB1L GOLGB1 GORASP1 GTPBP3 HNRNPR HPS4 HSD17B7 HSF4 HSPG2 ICE2 IFNAR2 IFT20 INTS8 KANSL3 KIAA1549 LDAF1 LDHD LETM2 LRTOMT LTBP1 LYPLAL1 MARK3 MED24 METTL15 MIER1 MPPE1 MRS2 MTA1 MTERF2 MTFR1L MUTYH MYH10 NCKIPSD NCOA3 NCOA7 NCOR1 NPHP4 NPR3 NRGN NRXN3 NUDT13 NUSAP1 OTX2 PABIR2 PALS1 PCYT2 PFKFB1 PGS1 PIERCE1 PLAGL1 PMFBP1 PNPLA6 PNPLA8 POLR2M PPP1R9A PPP2R2D PRRT4 PTBP2 R3HDM1 RAB2B RABL2A RALGAPB RANGRF RASAL2 RC3H1 RECK RFPL2 RIBC1 RIPOR2 RNF111 RNF19B RNF216 RPL28 RTN3 RUBCNL RUSC1 SCAF4 SECISBP2 SEMA3B SEMA6D SERF2 SETD4 SHOX2 SKP2 SLC25A27 SLC35H1 SLC4A3 SLC7A9 SLCO6A1 SLTM SMAD7 SMOC1 SMUG1 SNRPB SNX1 SPATA20 SRP19 STAU1 STEAP2 STIL STK36 SUPT20H SUPT7L TAF1C TASOR TBC1D16 TBC1D32 TCAIM TECR TENT4B THG1L TIAL1 TLCD5 TMCC1 TMED7-TICAM2 TMEM134 TMEM175 TMEM231 TMEM91 TRIP12 TRMU TRPM7 TSC1 TSNARE1 TTLL3 TUG1 U2AF1L4 USP33 VPS54 ZBTB8A ZFP90 ZMIZ2 ZMYM1 ZMYND8 ZNF124 ZNF286A ZNF419 ZNF518A ZNF559 ZNF584

Column: NIHMS1510871-supplement-5.xlsx-JN_Loss-Gene
Caption: RBM17, U2SURP, or CHERP function on both annotated alternative splicing (AS) (Figure 6A; Tables **S4**)
Genes (1232): AAGAB AASS ABCA5 ABCB9 ABCC1 ABCC10 ABCC6 ABCD1 ABHD16A ABI3BP ABLIM1 ABT1 ACACA ACACB ACAD10 ACAD11 ACAD8 ACBD5 ACCS ACTN2 ACVR1B ADAM22 ADAMTS9 ADAT2 ADCK1 ADCY7 ADGRB2 ADGRL3 AFMID AGER AGFG1 AGK AGPS AGRN AHCY AHCYL2 AHDC1 AHNAK2 AK2 ALDH8A1 ALKAL2 ALKBH5 ALPK1 AMOT ANAPC10 ANAPC13 ANGEL1 ANGEL2 ANK2 ANK3 ANKFY1 ANKRD10 ANKRD11 ANKRD13A ANKRD13B ANKRD20A1 ANKRD26 ANKRD34B ANKRD36 ANKRD36B ANKRD36C AOC3 AP1G1 AP4B1 APBA2 APOO APTX ARAP1 ARAP3 ARB2A ARHGAP11B ARHGAP33 ARHGEF10L ARHGEF12 ARHGEF2 ARHGEF9 ARID1B ARIH2 ARL17A ARL4C ARMC10 ARMC6 ARMCX4 ARPC4 ARPC4-TTLL3 ARRDC1 ARRDC2 ARRDC4 ASAP1 ASPH ATF7IP2 ATG10 ATG13 ATG16L2 ATIC ATP1B3 ATP5MC2 ATP5MF-PTCD1 ATP5MG ATP6V0A1 ATP6V1B2 ATP7A ATP8A1 ATPAF2 ATXN3 ATXN3L ATXN7L2 AUH AVEN B4GALT3 BAHCC1 BAK1 BAZ2B BBC3 BBS5 BCL9L BET1L BICDL1 BIVM BLTP1 BMERB1 BMS1 BOC BOLA2-SMG1P6 BOP1 BPTF BRCA1 BRD9 BRME1 BSN BTG3 C1QTNF1 C1QTNF6 C1orf216 C2 C4B C6orf163 CA11 CAAP1 CAB39L CACNA1H CACNB4 CALM2 CAMK2D CAND1 CANT1 CAP1 CAPN10 CAPN2 CARS1 CATSPER2 CAVIN4 CBS CBX1 CBX2 CC2D1B CCDC102B CCDC125 CCDC134 CCDC150 CCDC159 CCDC180 CCDC57 CCDC78 CCDC88C CCDC91 CCDC9B CCSAP CD101 CD46 CD47 CDAN1 CDCA7 CDH4 CDIN1 CDK11A CDK11B CDK19 CEACAM19 CELSR3 CENPV CEP152 CEP164 CEP170 CEP43 CEP44 CEP57L1 CEP72 CEP76 CERCAM CERS5 CFAP44 CFAP69 CFB CFD CHD3 CHD6 CHRD CHRFAM7A CHRM3 CHRNA5 CHST12 CHSY1 CIRBP CIT CKMT1A CLASP2 CLEC2D CLHC1 CLIP4 CLN3 CMC1 CMTR1 CNDP2 CNIH4 CNOT3 CNOT6 CNOT7 CNTNAP3 CNTNAP3B CNTRL COG7 COIL COL11A2 COL13A1 COL24A1 COL28A1 COL4A3 COL5A2 COLQ COP1 COPG1 COPS5 COPS8 CORIN CORO6 CORO7-PAM16 COX7B CPEB3 CPLANE1 CPS1 CRABP2 CREB5 CRHR2 CRLS1 CRNKL1 CRYGS CS CSAD CSPP1 CTBS CTDP1 CTF1 CUL2 CUL4A CUL5 CUTA CYBC1 CYP2D6 CYP2R1 DAG1 DAGLA DBF4B DCAF8 DCAKD DCUN1D4 DDHD1 DDIAS DDR1 DDX11 DDX18 DDX39B DDX5 DDX51 DEAF1 DECR2 DEFB134 DENND10 DENND1A DENND4A DENND6A DEPDC4 DERL3 DGKD DHRS11 DHRSX DIP2A DISP1 DKK3 DLEC1 DLG3 DLL1 DLX4 DMTF1 DNAAF3 DNAH14 DNAH6 DNAJC16 DNAJC25 DNAJC27 DNASE1L2 DNM1 DOC2B DOCK1 DOCK6 DRAM2 DRD5 DST DTX2 DUSP8 DVL1 DYNC2H1 EBF3 EBF4 EBP ECPAS EEF1B2 EEF1E1 EFCAB10 EIF4B EIF4G1 EIF4G3 ELK4 ELMOD3 ELP1 EML3 EML6 ENOX1 ENTPD5 ENTREP3 EOMES ERICH1 ERLIN1 ERO1A ERP44 ESYT2 ETFA ETFDH EVL EXD3 EXO1 EXOC3 EXOG FAAH2 FAM120B FAM131B FAM135A FAM153A FAM167A FAM185A FAM241B FAM89A FANCB FANCD2 FANCM FBH1 FBN1 FBN2 FBRSL1 FBXL2 FBXL4 FBXW2 FDXR FHIT FKTN FLT4 FLVCR1 FMNL3 FMR1 FNBP1 FNBP4 FNDC11 FOCAD FOSB FOXM1 FRMD1 FRRS1 FRYL FSIP2 FSTL4 FTSJ1 FUBP1 FXYD3 FYCO1 FYN G2E3 GABRR2 GALNT6 GALT GANC GARNL3 GAS2L3 GATAD1 GATAD2A GET1-SH3BGR GGCT GGT1 GK5 GKAP1 GLB1L2 GLB1L3 GLCCI1 GLDC GLDN GLG1 GLMN GLYR1 GNAI2 GNB1L GNG12 GNGT1 GNL2 GNPDA1 GOLGA4 GOLGA6A GOLGA6B GOLGA6C GOLGA6D GOLGA8A GOLGA8F GOLGA8H GOLGA8J GOLGA8K GOLGA8M GOLGA8N GOLGA8R GPLD1 GPR135 GPR137C GPR157 GPR161 GPRASP3 GPT2 GPX6 GRB10 GRIP2 GRK3 GRK4 GSN GTF2H2 GTF2H2C_2 GTF3A GTPBP3 GYPC H2BC11 H2BC12 H4C14 HAUS2 HDAC4 HDDC2 HDHD2 HECTD2 HECTD4 HEG1 HEMK1 HERC2 HES5 HEXA HFM1 HHIPL2 HIVEP1 HLA-A HLA-DMB HLA-DOB HLA-DRB1 HLCS HMBOX1 HMGN1 HNRNPU HNRNPUL1 HOMER2 HOXA7 HOXC10 HOXC9 HP1BP3 HRAS HS3ST3A1 HS6ST2 HSD17B6 HSD17B7 HSPA12A HSPB3 HTATSF1 HYCC1 IDE IDNK IDS IDUA IFT172 IFT56 IGF2BP2 IGF2R IL9R ILF3 IMMP1L ING4 INVS IQCB1 IRAK1BP1 IRGC ISG15 ITFG2 ITGA6 ITSN1 IVD JHY JRK KALRN KANSL1 KCNQ1 KCNQ2 KCTD19 KDELR1 KDM1B KDM3B KDM5C KHDC4 KHNYN KIAA1328 KIAA1671 KIF1C KIF21A KLHDC10 KLHL20 KLHL31 KLRG1 KMT2A KMT5A KNTC1 KPNA1 L3HYPDH LAMA3 LAMTOR2 LBX2 LCN15 LHX1 LIN9 LINC02210-CRHR1 LMNB1 LMNTD2 LONRF1 LPAR2 LPCAT4 LRCH3 LRFN1 LRIG2 LRP5 LRP8 LRRC14 LRRC36 LRRC37A2 LRRC39 LRRC56 LRRC69 LRRC8B LRRC8E LRRFIP1 LRSAM1 LSM10 LSM7 LSS LUC7L3 MACF1 MAGEA8 MAMDC4 MANBA MAP1LC3B2 MAP2K5 MAP3K9 MAP4K2 MAP4K3 MAP4K5 MAPK15 MARF1 MAST1 MATCAP1 MB MC1R MCOLN3 MDC1 MDGA2 MDM2 MDN1 MED14 MEF2C MEGF11 MEGF6 METTL22 METTL2B MFAP3L MFSD11 MFSD12 MFSD8 MGAT1 MGAT5 MIA3 MIB1 MICA MICAL3 MID1 MITD1 MKNK2 MLLT1 MLXIPL MMP14 MMP24OS MMS22L MNT MORC2 MORF4L1 MPDU1 MPDZ MPHOSPH8 MPHOSPH9 MPI MPND MPP3 MPPE1 MRNIP MROH6 MRPL40 MRPS14 MRPS17 MRPS25 MRPS27 MRTFB MSANTD2 MSANTD3-TMEFF1 MSANTD4 MSH5 MSL2 MTA1 MTG2 MTHFD1L MTR MTRR MTURN MUC20 MUSTN1 MYCBP2 MYEF2 MYH14 MYL2 MYO18A MYO19 MYO5A MYO5C MYOF MYOM2 MYT1 N4BP2L2 NAA25 NAA35 NAALAD2 NABP2 NACC1 NADSYN1 NAIP NANS NAP1L4 NAV2 NBEA NBN NBPF11 NBPF14 NBPF19 NBPF20 NBPF26 NBPF3 NBPF9 NCAPD3 NCDN NCKAP1 NCOR1 NCOR2 NDE1 NDEL1 NDUFAF6 NDUFB10 NDUFB11 NEB NEDD4L NEIL1 NEK3 NEMF NEMP1 NEO1 NF1 NFIB NIPA2 NIT2 NKD2 NKX2-2 NLGN3 NLRP14 NMRAL1 NOC2L NOL6 NOMO1 NOP9 NPAT NPIPA1 NPIPA7 NPIPA8 NPIPB11 NPIPB6 NPIPB8 NPIPB9 NQO2 NR2C2 NR2F1 NR4A2 NRM NSD2 NSD3 NT5DC1 NT5DC2 NUDC NUDT19 NUFIP2 NUMA1 NUP62CL NUP85 NXNL1 NXPE3 NXPH2 OARD1 OCA2 ODR4 OGDHL OGFOD3 ONECUT2 OR2B6 OR4F16 OR4F29 OR4F3 ORC3 OSBPL2 OSBPL8 OTUB1 OTUD4 OTUD7A OTUD7B OXR1 OXSR1 P4HA2 PACC1 PAICS PAM16 PAN2 PANK1 PAQR7 PARP11 PASK PAX3 PCID2 PCLAF PCM1 PCMTD2 PCNP PCNX1 PCNX2 PCOLCE PDE4DIP PDE8A PDLIM5 PDPK1 PDSS1 PDXDC1 PDZD2 PDZK1IP1 PEAK1 PEX1 PFKL PHACTR1 PHF20 PHKA2 PHTF1 PI15 PICK1 PIEZO1 PIGQ PIGW PIK3CD PIP5K1A PJVK PLA2G6 PLCH1 PLD3 PLEKHG3 PLEKHH2 PLEKHM1 PLEKHM2 PLGLB2 PLPP2 PLXNA3 PLXND1 PMFBP1 PMM1 PMS2 PNPLA6 PNPLA7 PNPO POFUT2 POLD1 POLE POLQ POLR2J2 POLR2J3 POLR3C POLR3K POLRMT POMGNT2 POMT2 PPFIA1 PPFIA4 PPIAL4E PPIE PPIL2 PPM1K PPP1R12B PPP2R3B PPP2R5C PPP3CA PPP4R3C PPP4R4 PPP6R3 PPT2 PRDM11 PRDM5 PRELID3A PRICKLE4 PRKAB2 PRKD3 PRMT1 PRMT7 PRPF18 PRPF40A PRR23D2 PRR5 PRRC2B PRXL2B PSEN2 PSMA2 PSMB10 PSMD1 PTCH1 PTDSS2 PTK2 PTPN21 PTPN4 PTPRF PTPRN2 PTPRS PUF60 PYROXD2 QTRT1 RAB11FIP3 RAB1A RAB28 RAB38 RAB3GAP2 RAB40AL RAB4A RABEP1 RABGEF1 RABL6 RAD51B RANBP17 RANBP2 RAP1GAP2 RAPGEF2 RAPGEFL1 RARB RASSF7 RBBP7 RBM10 RBM14 RBM41 RBM5 RBM6 RCOR3 RECQL4 RELL2 RFC3 RFT1 RFWD3 RFX1 RGL2 RGMB RGPD8 RGS20 RHBDD3 RHBDL3 RICTOR RIF1 RILPL1 RIN2 RIOK1 RIOX2 RIPK2 RNASEL RNF130 RNF135 RNF14 RNF149 RNF207 RNF220 RNF223 RNH1 RNMT RNPC3 ROBO2 RPIA RPL28 RPL3 RPL8 RPS24 RPS6KA3 RPS9 RSPRY1 RSRP1 RTF2 RTN4R RUBCN RUFY2 RUFY3 RUVBL1 RXRB RYR2 S100A13 SACK1H SALL4 SAMD4A SAMD4B SCD SCG5 SCN8A SCRIB SDCCAG8 SEC22B SEC31A SEC31B SECISBP2 SELENOO SEMA3B SEMA3D SEMA4G SEMA7A SERGEF SERPINH1 SETD5 SETDB2-PHF11 SFXN2 SGSH SGSM2 SH3BP1 SHANK2 SHCBP1 SHISA4 SHISA8 SHLD2 SIGIRR SINHCAF SIPA1L1 SKIC2 SLC10A7 SLC12A5 SLC19A1 SLC20A2 SLC25A35 SLC25A53 SLC25A6 SLC2A11 SLC30A3 SLC35B4 SLC35F5 SLC38A9 SLC39A14 SLC39A6 SLC44A5 SLC45A3 SLC45A4 SLC4A5 SLC67A1 SLC68A1 SLC8A1 SLC9A5 SLCO6A1 SLF1 SLMAP SMARCA1 SMARCB1 SMARCC1 SMC5 SMG6 SMN1 SMN2 SMTN SNX10 SNX11 SNX22 SNX25 SNX32 SOCS7 SOD1 SOD2 SORBS3 SPATA31C2 SPC25 SPEF2 SPG7 SPICE1 SPTSSA SRC SRCIN1 SRSF12 ST3GAL5 ST6GALNAC6 ST7 STAG1 STAG2 STAMBPL1 STARD5 STIP1 STK3 STK32C STK39 STRIP1 STRIP2 STXBP6 SUGP2 SULF1 SUN1 SUPT20H SUPT6H SVIL SYCP2L SYNE2 SYNGAP1 SYT16 SYTL4 TAF1B TAF2 TAF3 TAF6 TAMM41 TANGO2 TAOK3 TAP1 TAS2R5 TASOR2 TBC1D16 TBC1D25 TBC1D3 TBC1D3E TBC1D3G TBC1D3H TBC1D3I TBC1D7 TBCD TBCE TBKBP1 TBP TBX18 TBX19 TCEANC TCERG1L TCF19 TCOF1 TCP11L2 TDRD3 TDRD7 TDRKH TENM1 TET1 TEX15 TFDP1 THADA THAP4 THUMPD1 THUMPD2 TIAL1 TIAM1 TIAM2 TJP1 TLN1 TLN2 TMA16 TMCC1 TMED8 TMEM120B TMEM128 TMEM129 TMEM131 TMEM141 TMEM179 TMEM230 TMEM263 TMEM67 TMEM69 TMEM98 TMSB15B TNFRSF12A TNRC6A TNXB TOP1 TOP1MT TOP3B TPCN2 TRAPPC10 TREML1 TRIM23 TRIM26 TRIM28 TRIM41 TRIM66 TRIQK TRMT11 TSC2 TSGA10 TSNARE1 TTC12 TTC21B TTC3 TTC38 TTC7A TTC7B TTLL5 TUBB2A TUSC3 UBE4A UBLCP1 UBN2 UBQLN4 UBXN11 UCHL5 UIMC1 UMPS UNC5A UNC79 UQCC2 USP12 USP16 USP32 USP35 USP40 USP53 USP54 USP6 UTS2 VARS2 VASH1 VMP1 VPS36 VPS52 VPS8 VWA8 WASHC2C WDFY3 WDR18 WDR27 WDR35 WDR59 WDR76 WDSUB1 WHR1 WHRN WIPF1 WIZ WLS WNT3 XCL1 YARS1 YEATS4 YIF1B YLPM1 ZBTB1 ZBTB21 ZBTB40 ZC3H11A ZC3H13 ZCCHC4 ZDBF2 ZDHHC11 ZDHHC11B ZDHHC6 ZDHHC7 ZFP30 ZFX ZGRF1 ZMYM2 ZNF124 ZNF189 ZNF212 ZNF215 ZNF217 ZNF227 ZNF232 ZNF236 ZNF239 ZNF250 ZNF26 ZNF300 ZNF350 ZNF383 ZNF398 ZNF41 ZNF445 ZNF451 ZNF471 ZNF512B ZNF536 ZNF548 ZNF585A ZNF587B ZNF594 ZNF598 ZNF618 ZNF638 ZNF664 ZNF701 ZNF721 ZNF763 ZNF787 ZNF862 ZNG1E ZNG1F ZSCAN2 ZSCAN25 ZYG11A ZZEF1
